Paper: PMC3251854
Gene lists read by software from the paper's tables and supplementary files (Rummagene). Names were converted to human gene symbols, whatever the organism studied; row order is not kept.

Column: bjc2011505a.nxml--Unnamed_1
Caption: the 54 training samples (Figure 2C). The top-ranked 50 predictor genes are listed in **Table 2**  Top 50 classifier genes after exclusion of outliersSMURF2MBTD1AP3M2RNF141NPEPPSBPTFFAM73AAPPBP2AMZ2P1SRGAP1NMT1CSPP1EIF1CEP290CYTH1ZDHHC11DOCK7RB1CC1SYNRGMAP3K2TMC5FNTAC17orf101DENND5ACIRBPSLC16A5ANKRD40–ZFYVE16BRMS1LNLKHGSNATTMEM133IAH1CREB1VAPALPIN2ZCCHC11TOM1L1RDXCREBZFHEXIM1RNGTTUBE2WFECHFLJ38498
Genes (42): ANKRD40, AP3M2, APPBP2, ARHGAP42, BPTF, BRMS1L, CEP290, CIRBP, CREB1, CREBZF, CSPP1, CYTH1, DENND5A, DOCK7, EIF1, FECH, FNTA, HEXIM1, HGSNAT, IAH1, LPIN2, MAP3K2, MBTD1, MIGA1, NLK, NMT1, NPEPPS, OGFOD3, RB1CC1, RDX, RNF141, RNGTT, SLC16A5, SMURF2, SRGAP1, SYNRG, TOM1L1, TUT4, UBE2W, VAPA, ZDHHC11, ZFYVE16
